Gene lists read by software from the paper's tables and supplementary files (Rummagene). Names were converted to human gene symbols, whatever the organism studied; row order is not kept.

Genes (10): C3, CCL18, CXCL8, HBA1, HMOX1, IGLL5, MMP7, PCDH15, SFRP4, SPP1
Column: CAM4-14-e70969-s008.xlsx-Sheet1-Supplementary_Table_2_Top_50_genes_contributing_to_PC1_comparing_primary_and_paired_relapse_samples

Genes (10): C1QB, COMP, FOS, HBB, IL6, MARCO, MMP9, S100A9, SERPINA1, TREM2
Column: CAM4-14-e70969-s008.xlsx-Sheet1-Unnamed_1

Genes (9): C1QA, C1QC, CD163, GPNMB, LYZ, OLR1, OSM, SOCS3, TYROBP
Column: CAM4-14-e70969-s008.xlsx-Sheet1-Unnamed_2

Genes (10): CCN1, CCN2, FCGR3A, FCGR3B, HLA-DRA, JUNB, LAPTM5, RGS1, SERPINE1, TPSAB1
Column: CAM4-14-e70969-s008.xlsx-Sheet1-Unnamed_3

Genes (10): CR1, CTSS, HLA-DQA1, HLA-DRB1, HLA-DRB5, ITGB2, LILRB4, SELE, VSIG4, ZFP36
Column: CAM4-14-e70969-s008.xlsx-Sheet1-Unnamed_4

Genes (23): ADAMTS20, ADGRV1, ANKRD18A, CAPN13, CCDC150, DLEU7, DOC2A, FOXI3, KCNK5, KIF1A, KIF5A, MAP3K9, MAST1, NEFM, PLA2G3, RCOR2, RIMS4, SALL3, SCGB3A2, SEPTIN3, TERT, TEX14, TEX15
Column: CAM4-14-e70969-s011.xlsx-Sheet1-Unnamed_2; CAM4-14-e70969-s011.xlsx-Sheet1-Unnamed_4

Genes (13): ABCC8, CTTNBP2, DGKK, DYDC2, FXYD7, GARIN5A, GRM3, KIF5A, KLK10, KLK8, MLXIPL, PNCK, STXBP5L
Column: CAM4-14-e70969-s001.xlsx-Sheet1-Unnamed_2; CAM4-14-e70969-s001.xlsx-Sheet1-Unnamed_4

Genes (967): A2M, AARS1, ABCB4, ABCC8, ABCF2, ABCG2, ACE, ACOT12, ACR, ACTA1, ACTC1, ACTN2, ADAM12, ADAMTS8, ADAMTSL1, ADCYAP1R1, ADGRF5, ADH1A, ADH1B, ADH1C, ADM, ADORA3, AFP, AGTR1, AGTR2, AGXT2, AHDC1, AHNAK, AHSP, AKAP12, AKAP17A, AKNAD1, AKR1B15, ALAS2, ALDH1A1, AMPD1, AMPD2, ANGEL2, ANGPTL2, ANKRD2, ANKRD7, ANPEP, AP1B1, AP2A1, APBA1, APCDD1, APCDD1L, APELA, APLN, APOBEC2, APOC1, APOD, APOE, APOL2, AQP11, AQP4, AQP9, AR, ARGLU1, ARHGAP18, ARHGAP28, ARHGAP31, ARHGAP36, ARHGDIA, ARHGEF37, ARID3C, ARPP21, ARSI, ARSJ, ART3, ARX, ASB4, ASB5, ASCC2, ASCL2, ASS1, ASTN1, ATF3, ATOSB, ATP1B4, ATP2A1, ATP2B2, ATP6V0A4, ATXN7, B3GALT5, B4GALT1, BAALC, BCL6B, BDKRB1, BDKRB2, BEST3, BGN, BHLHE40, BICC1, BICD1, BICD2, BLNK, BLOC1S3, BNC2, C10orf71, C10orf90, C12orf60, C16orf89, C1orf105, C1orf162, C1orf53, C1orf87, C4orf54, C6orf89, CA10, CA4, CA6, CABP1, CACNA1D, CACNA1S, CACNG1, CADM2, CALCA, CALML6, CAMK2A, CAPN3, CASQ1, CASQ2, CASR, CATSPERE, CAV1, CAV3, CAVIN1, CAVIN2, CBX6, CCBE1, CCDC149, CCDC178, CCIN, CCK, CCL11, CCL3, CCL7, CCN1, CCN2, CCRL2, CD1D, CD248, CD300LG, CD34, CD36, CD5L, CD93, CD99, CD99L2, CDC42EP1, CDCP1, CDH13, CDH5, CDKL5, CEACAM6, CEBPB, CENPQ, CEP44, CFD, CFTR, CGRRF1, CH25H, CHAC2, CHI3L1, CHIT1, CHMP4B, CHODL, CHRM3, CKM, CLCNKA, CLDN19, CLDN6, CLDN8, CLEC11A, CLEC14A, CLNS1A, CLRN3, CNGA3, CNN1, CNPY4, CNR2, CNTN5, COBL, COL15A1, COL16A1, COL1A1, COL1A2, COL3A1, COL5A1, COL6A2, COL6A3, COL6A5, COL6A6, COPG1, CORO2B, COX6A2, CPA6, CPNE2, CPT1A, CREB3L1, CREB3L2, CRHR2, CRIPTO, CRLS1, CROT, CRTAC1, CRYAB, CRYBG1, CRYZL1, CSF2RA, CSMD2, CSRP3, CT45A10, CTDSP2, CTF1, CTIF, CYB5R5, CYP26B1, CYP2C19, CYP2C9, CYP4F3, DAAM2, DACT3, DCAF17, DCLK1, DCN, DCSTAMP, DCX, DDN, DDR2, DDX52, DEFA1, DEFA1B, DEFA3, DES, DHRS7C, DHRS9, DIABLO, DIPK2A, DIPK2B, DKK1, DKK2, DLK2, DLL4, DLX2, DMD, DMRT2, DNM1L, DPPA4, DPYS, DRP2, DSCAML1, DSG1, DSPP, DUS4L, DUSP1, DUSP10, DVL3, DYNLT2, DYNLT5, DYSF, ECH1, ECM1, EDNRB, EEF1A2, EEFSEC, EFCC1, EGR1, EGR2, EHD2, EHD4, ELMO2, ELN, EMILIN1, EMILIN2, EMSY, EMX1, EMX2, ENAM, ENC1, ENPP2, EPAS1, EPB41L1, EPM2AIP1, EPYC, ERGIC1, ESAM, ETNPPL, EVC2, EYA2, F13A1, F2RL2, F5, FABP3, FABP7, FAM114A1, FAM124B, FAM181A, FAM219A, FAM240B, FAM50A, FAM78A, FASTKD2, FAT2, FBLN1, FBXO22, FBXO32, FCER2, FCN2, FGD5, FGF7, FGFR4, FGL1, FHL3, FIBIN, FILIP1, FITM1, FLRT1, FLT1, FMO1, FNDC1, FNDC5, FOLR2, FOS, FOSB, FOSL1, FOSL2, FOXD4L3, FOXD4L6, FOXK1, FOXL1, FOXL2, FOXL2NB, FOXO4, FREM2, FRMD3, FRMPD4, FST, FXYD2, FXYD4, FXYD6, FYCO1, GAB2, GADL1, GALNT15, GALNT17, GAP43, GATA2, GBA3, GDA, GDF6, GFOD1, GGT1, GGTA1, GJA4, GLI1, GLP2R, GNA14, GNAS, GOLGA2, GOLGA3, GPC4, GPIHBP1, GPNMB, GPR39, GPR4, GPR88, GPRC5A, GREM2, GRID1, GRIK2, GRM3, GRN, GSDMA, GSTM3, GUCY1A1, GVQW3, GXYLT2, GZMB, HAO2, HBA1, HBA2, HBB, HBD, HBEGF, HBG1, HCN1, HECTD3, HECW1, HECW2, HEPACAM2, HERC1, HIC1, HIVEP2, HJV, HLA-DRB5, HLF, HMGCS2, HMOX1, HNF4A, HOXC12, HOXD13, HPGD, HPSE2, HRC, HSD3B1, HSPB3, HSPB7, HSPB8, HSPG2, HTR1E, HTR1F, HTR4, HTRA3, IDH3G, IER2, IER3, IFI27, IGF1, IGF2BP3, IGFBP4, IGFBP5, IGSF10, IL13RA2, IL17B, IL1RN, INHBB, INTS6L, IQGAP2, IRAG1, IRX1, IRX5, ISL2, ITGA6, ITIH5, ITLN1, JDP2, JMJD6, JPH2, JUN, KANK2, KANK4, KAZALD1, KCNA4, KCNC4, KCND1, KCNJ1, KCNK3, KCNQ4, KCNS2, KERA, KIF26A, KL, KLF11, KLF16, KLF5, KLF6, KLHL18, KLHL21, KLHL23, KLHL31, KLHL38, KLHL40, KLHL41, KRT13, KRT2, KRT36, KRT80, KY, LAMB2, LAMC3, LBX1, LCA5L, LDB2, LDB3, LENG1, LEP, LGALS1, LILRA2, LIPI, LIPT2, LMCD1, LMNTD1, LMOD3, LRRC2, LRRC38, LRRC39, LRRN4CL, LRTM1, LSM8, LTO1, LUM, MAFF, MAFG, MAL, MAMLD1, MAP1A, MAP1LC3A, MAP1LC3C, MAP3K10, MAP4, MAP7D1, MAPK1, MARCHF10, MARCHF11, MARCHF2, MARCHF3, MARCHF8, MARCHF9, MASP1, MATR3, MB, MCC, MCMDC2, MECOM, MED13L, MED8, MFAP4, MFSD2A, MGLL, MID1, MIPOL1, MITF, MLIP, MLLT1, MME, MMP14, MMP15, MMP19, MMP2, MMRN2, MOCOS, MRAS, MRLN, MRO, MRPS31, MRTFA, MSC, MTARC1, MTERF4, MTHFD2L, MTUS1, MXRA8, MYBPC1, MYBPH, MYF5, MYF6, MYH1, MYH11, MYH13, MYH2, MYH3, MYH4, MYH6, MYH7, MYH7B, MYH8, MYL1, MYL11, MYL3, MYL4, MYLK, MYLK4, MYMK, MYO18A, MYO18B, MYOC, MYOF, MYOG, MYOM1, MYOM3, MYOT, MYOZ2, MYPN, MYZAP, NAA38, NAV3, NBPF11, NDST3, NEB, NECTIN4, NEFM, NEURL1B, NEURL3, NEXN, NFE2L1, NFIC, NFIX, NGF, NHSL1, NID1, NID2, NKD1, NLRP11, NLRP2, NMRK2, NOS3, NOTCH4, NOTUM, NPHS2, NPNT, NPSR1, NR1H4, NR4A1, NRP2, NRSN1, NUCB1, NUDT6, NWD2, OAS3, OGDH, OGN, OLFML1, OLFML2A, OLFML3, OR2C3, OR51E2, OR6A2, OS9, OSCAR, OSM, OXNAD1, P3H2, PACRGL, PACSIN2, PADI2, PAGE4, PAK1, PALMD, PAMR1, PAQR3, PAX3, PAX7, PBX3, PCDH1, PCOLCE, PCSK1, PDE2A, PDE7B, PDGFRL, PDZRN3, PECAM1, PFDN4, PGM5, PGR, PHACTR1, PHLDB1, PHOSPHO2, PHYHIP, PIK3R6, PINX1, PIP, PITX1, PITX3, PKNOX2, PLA2G4F, PLCZ1, PLD3, PLEKHM2, PLIN2, PLPP1, PLPP3, PLPPR4, PLTP, PMEPA1, POLR2J3, POPDC1, POT1, PPA2, PPARD, PPARG, PPIL2, PPP1R12B, PPP1R15A, PPP1R3A, PPP1R9B, PPP3R2, PPP4R4, PPP6R3, PPWD1, PRAC1, PRDM1, PRICKLE1, PRICKLE2, PRKACA, PRKAG3, PRLR, PRMT3, PRND, PROB1, PRPH2, PRR27, PRRT1, PRSS37, PSMA3, PTGER2, PTHLH, PTPN4, PTPRB, PTPRT, PXN, QRFPR, RAB11FIP5, RAB7B, RAPSN, RARA, RASGRP3, RBP7, RELL1, REM1, REN, RFX6, RFX8, RGR, RGS2, RHOB, RHOJ, RIN1, RNASE1, RNF207, ROBO4, ROR1, ROS1, RRBP1, RSPO2, RSPO3, RTL1, RTL5, RTL8C, RTN4RL2, RUNX1, RUSC2, RXFP2, RYR1, S100A8, S1PR2, SAMD4A, SASH1, SCAMP2, SCNN1A, SCTR, SDS, SEC14L1, SELENON, SEMA6B, SEPTIN1, SEPTIN11, SEPTIN3, SEPTIN4, SEPTIN6, SEPTIN7, SEPTIN8, SEPTIN9, SERHL2, SERPINA5, SERPINE1, SERPINF1, SERPINF2, SERTM2, SFMBT2, SFRP2, SGCG, SH2D3C, SH3BP5, SHANK3, SHB, SHH, SHISA5, SIAH3, SIGLEC1, SIGLEC14, SIK2, SLC12A1, SLC13A1, SLC13A2, SLC17A8, SLC18A2, SLC1A2, SLC22A24, SLC25A36, SLC26A9, SLC27A6, SLC39A6, SLC39A7, SLC4A1, SLC5A1, SLC6A1, SLC7A11, SLC7A14, SLC7A2, SLC9A4, SLIT2, SLITRK4, SLITRK5, SLITRK6, SLN, SLPI, SMIM24, SMPDL3A, SMR3B, SMTN, SMYD1, SNAI1, SNORC, SNX29, SOX17, SOX18, SOX2, SPARCL1, SPATA31H1, SPATA45, SPATS2L, SPINK1, SPOCD1, SPON1, SPON2, SPRY3, SPTBN1, SRD5A2, SRL, SRPK3, SRPRA, SRPX, SRPX2, SSC5D, STAC3, STARD13, STARD8, STAT6, STATH, STK10, STK31, STON1-GTF2A1L, STRIT1, STS, STX4, SULT1B1, SULT1E1, SUPT20HL1, SUPT6H, SUSD5, SVEP1, SYNDIG1L, SYNPO, SYNPO2, SYPL2, SYT10, SYTL4, SYVN1, TAC1, TACSTD2, TADA1, TAOK2, TAS2R3, TAS2R4, TBC1D25, TBC1D30, TBL1X, TDRD15, TEAD3, TECRL, TEFM, TESK1, TEX2, TEX30, TEX9, TFE3, TGFBR3, THAP12, THAP8, THRA, TINAG, TJP2, TM4SF4, TMEM128, TMEM132C, TMEM150B, TMEM158, TMEM161B, TMEM213, TMEM214, TMEM252, TMEM267, TMEM31, TMEM40, TMEM41B, TMEM47, TMEM51, TMEM52, TMEM52B, TMEM67, TMEM86A, TMEM92, TMUB2, TNN, TNNC1, TNNC2, TNNI2, TNNT3, TNS1, TNS2, TNS4, TP53INP2, TPM2, TRAK1, TRAM2, TRDN, TRIM26, TRIM43, TRIM43B, TRIM63, TRIM72, TSEN2, TSHZ3, TSNAX, TTC19, TTC32, TTC5, TTN, TTYH2, TWIST1, TWIST2, TXLNB, UBE2U, UBOX5, UGT2B4, UNC45B, UNC5D, USP2, VGLL1, VIM, VIPR2, VSTM2A, VSTM4, VWF, WASF2, WBP2, WDR75, WIF1, WSCD2, XIRP1, XIRP2, XKR4, XPNPEP2, ZBED1, ZCCHC24, ZDHHC21, ZDHHC7, ZEB2, ZFAND3, ZFP36, ZFP36L2, ZFPM2, ZHX3, ZNF106, ZNF195, ZNF365, ZNF366, ZNF385D, ZNF544, ZNF697, ZNF77, ZNG1B, ZNG1E, ZNG1F, ZP1
Column: CAM4-14-e70969-s002.xlsx-Sheet_1-Supplementary_Table_6_Genes_with_predicitive_value_in_the_10_cross-validation_models

Genes (177): ACP3, ADAMTS20, ADGRV1, ALDOC, ANTXR2, APLN, APOBEC3D, APOBEC3G, AQP12B, ATL3, ATP2B3, ATP8B1, BACH2, BORCS7, BTNL8, C1orf116, C7, CALCA, CAPN13, CASP8, CCDC150, CCDC80, CCL28, CELSR3, CEP152, CEP250, CFI, CLVS2, CRHR2, CRTAM, CSRP1, CTBS, CTSO, CXCL16, CYP4X1, DDO, DDX11, DEGS1, DMRT2, DOC2A, DSPP, EFR3B, EME1, ENDOD1, ERAP1, ERAP2, ESPL1, ESRRB, ETFBKMT, FAM3C, FAM81A, FAM90A12, FAM90A22, FAM90A23, FAM90A24, FANCA, FBXL3, FLRT1, FOXI3, FOXN4, FUCA1, GLP1R, GPR151, GRHL1, GSAP, GZMA, GZMH, GZMK, GZMM, HENMT1, HS3ST2, IL10RB, IL22RA1, IL2RB, IRX6, ITM2B, JAK2, KCNF1, KCNH5, KCNK5, KIF19, KIF1A, KIF5A, KIT, KLHDC1, LAMP2, LAMP5, LEPROT, LHX2, LPA, LPAR5, LRATD1, LRRC30, LRRIQ1, LRTM3, LY96, MAP3K9, MAPK4, MARCHF11, MAST1, MFSD1, MR1, MROH9, MS4A4A, MS4A7, MUC6, MYL12B, MYO19, NAP1L3, NDFIP1, NECTIN4, NEFM, NIPAL2, NKX3-2, NMI, NPR1, OR51C1, OR51F2, PARM1, PAX6, PCDH10, PCGF5, PDGFD, PGM5, PI16, PLA2G3, PLEKHA2, PNLDC1, POLE, PRCP, PRND, PRNP, PRXL2C, PTPN22, RAB33B, RAI2, RCOR2, REEP5, RERGL, RIMS4, RPS27L, RRM2B, S100A3, SALL3, SCARB2, SCGB3A2, SDC2, SELENOF, SELENOP, SEPTIN3, SFTPB, SGCB, SGK3, SH2D1A, SLCO3A1, SMPX, SPAG5, SSX1, STC2, TCHH, TERT, TEX14, TEX15, TLR3, TMEM252, TMEM50B, TMEM59, TNFAIP8, TRIM46, TSPO, VIT, VMO1, VSIG2, YPEL5, ZBTB39, ZDHHC11B, ZMAT3
Column: CAM4-14-e70969-s009.xlsx-DGE_genelist_PrimaryRelapse_040-SYMBOL

Genes (294): ABCB5, ABCC8, ABCG2, ACE, ACP5, ACTA1, ACTC1, ACTG2, ACTN2, ADCYAP1, AHSP, AKNAD1, ALAS2, ALDH1A1, ANGPTL2, ANO5, APBA1, APCDD1L, APOE, AQP4, ARHGAP31, ARSJ, ASCL2, ATF3, BDKRB1, BDKRB2, BEX1, BLNK, C1GALT1C1L, CA8, CARTPT, CCL11, CCL18, CCN1, CD19, CD248, CD34, CDH5, CFD, CFTR, CHIT1, CKM, CLCNKA, CLDN19, CLEC11A, CLEC4M, CLMP, CLRN3, CNGA3, COL15A1, COL1A1, COL1A2, COL6A5, COL6A6, CREB3L1, CSMD2, CSRP3, CT45A5, CT45A6, CT45A7, CTTNBP2, CYP2C8, DACT1, DCLK1, DCX, DGKK, DHRS9, DIPK2B, DKK2, DLL4, DPP4, DYDC2, DYSF, EFCC1, EGR1, EGR2, EMILIN1, EMX1, EN1, ENPP2, EREG, F2RL2, FAM124B, FANCL, FBLN1, FFAR1, FGF7, FGL1, FIBIN, FLRT1, FMO1, FNDC1, FOS, FOSB, FOSL1, FOXA2, FOXD4L3, FOXD4L6, FOXL2NB, FXYD4, FXYD7, GAB2, GAP43, GARIN5A, GATA3, GBP3, GDA, GDF6, GDF9, GJA8, GNA14, GPIHBP1, GPNMB, GPRC5A, GREM2, GRM3, GSDMA, GZMB, H3-7, HAS1, HBA1, HBA2, HBB, HBD, HBEGF, HEPACAM2, HIC1, HIVEP2, HMGCS2, HMOX1, HSF2BP, HTR1E, HTRA3, IGF1, IGSF10, INSR, KANK2, KANK4, KCNB2, KERA, KIF5A, KLHL40, KLK10, KLK5, KLK8, KRT15, LAMC3, LBX1, LDB2, LILRA2, LRRN4CL, LYPD1, MAMLD1, MARCO, MECOM, MGAM, MLIP, MLXIPL, MMP14, MMP19, MMP2, MROH9, MSC, MYBPC1, MYBPH, MYF5, MYH2, MYH3, MYH7, MYH8, MYL1, MYL11, MYO18B, MYOG, MYOM3, MYOZ2, MYPN, NCAM2, NEB, NECTIN4, NEFM, NFIX, NGB, NGEF, NOTCH4, NR4A1, NRSN1, NYAP2, OBP2A, OBP2B, OGN, OLFML1, OPRPN, OR2J3, OSM, PADI2, PAX3, PCDH12, PCSK1, PGBDF, PHACTR1, PITX3, PLA2G4F, PNCK, POPDC1, PPARG, PPBP, PRND, PTGFR, PTPRN, RASIP1, RBP7, RGS2, RHBG, RHOJ, ROBO4, ROS1, RRBP1, RSPO3, RTL5, RUSC2, S100A1, S1PR2, SAMD4A, SDS, SERPINA5, SERPINE1, SERPINF2, SGK1, SHOX, SIAH3, SIGLEC1, SLC14A2, SLC19A3, SLC1A3, SLC22A3, SLC4A1, SLC6A19, SLC7A11, SLC7A14, SLCO6A1, SLITRK6, SMIM24, SMPDL3A, SMR3B, SMTN, SMYD1, SNAI1, SP8, SPATA31H1, SPON2, SRPX2, SSTR5, STARD8, STK31, STMN2, STXBP5L, STYXL2, SYTL1, TACSTD2, TBC1D9, TBX20, TINAG, TLE6, TMC2, TMEM132C, TMEM158, TMEM213, TMEM40, TMEM52B, TNNC1, TNNC2, TNNI2, TRDN, TRIM72, TRPM5, TSHZ3, TTC32, UBE2U, UNC45B, VAX1, VSTM2A, VWF, WDR17, WIF1, XIRP1, XIRP2, XPNPEP2, ZFHX4, ZFP36, ZFPM2, ZHX3, ZNF366, ZNF385D
Column: CAM4-14-e70969-s005.xlsx-Sheet1-Ensgene; CAM4-14-e70969-s005.xlsx-Sheet1-SYMBOL

Paper: PMC12120524
